Source: Rummagene, which extracts columns of genes from supplementary tables. Genes are given as human symbols even where the study used another organism, and not in the table's order.

Genes (11): AGTR2, GDNF, PAX2, RET, SLIT2, SPRY1, UPK1A, UPK1B, UPK2, UPK3A, UPK3B
Column: 467_2007_492_MOESM1_ESM.doc-0-Locus_gene; 467_2007_Article_492.nxml--Gene
Caption: For the **1**  Markers used in the linkage study of four large, Dutch, multi-generational VUR families. MPL multi-point LOD score (DOC 148 kb)

Paper: PMC1915619
